Paper: PMC8346087
Source: Rummagene, which extracts columns of genes from supplementary tables. Genes are given as human symbols even where the study used another organism, and not in the table's order.

Column: ijms-22-07876.nxml--SYMBOL
Caption: to eliminate the false positive result and lead to the identification of 50 DEGs (**Table 4**)  OA-responsive DEGs that have significantly different expression fold changes between males and females, and significantly (p < 0.05) altered in at least one gender. DEGs significantly upregulated in response to OA are highlighted in red, and those significantly downregulated in bluelog2FCADAMTS2AKR1C2APBB1IPAQP1ARMS2BAALCC1QTNF1CAVIN4CCDC163CDCA2CDKL2COL15A1COL18A1COL1A1COL1A2CYBBDKK3DPTEMBEMX2OSEPYCFAN1FBLN5GAP43HMGB4HPDLIFI44LIGFBP4LINC02447LOC100507250LOC101929122MIR4435-2HGMXRA5NEURL1BNGFOGNPALM2PDLIM1PECAM1PLAUPLK4RCAN1S100A4SERPINE1SERPINE2SGIP1THY1TNFAIP6TSIXVCAN
Genes (44): S100A4, SERPINE2, THY1, PLK4, GAP43, PLAU, CCDC163, CDCA2, PECAM1, COL1A2, PALM2AKAP2, DKK3, TNFAIP6, MXRA5, ADAMTS2, SERPINE1, C1QTNF1, COL1A1, OGN, APBB1IP, IFI44L, EPYC, FAN1, RCAN1, CDKL2, HMGB4, AQP1, BAALC, AKR1C2, COL15A1, SGIP1, HPDL, PDLIM1, NEURL1B, CAVIN4, ARMS2, CYBB, VCAN, COL18A1, EMB, NGF, DPT, FBLN5, IGFBP4
